Paper: PMC6471501
Source: Rummagene, which extracts columns of genes from supplementary tables. Genes are given as human symbols even where the study used another organism, and not in the table's order.

Column: mmr-19-05-3963.nxml--PRMT
Caption: based on these observations, certain JmjC KDMs do have RDM activity, as described in **Table III**  JmjC KDMs catalyzing arginine demethylationKDM2AKDM2BKDM3AKDM3BKDM3CKDM4AKDM4BKDM4CKDM4DKDM4EKDM5AKDM5BKDM5CKDM5DKDM6AKDM6BPHF2KDM7APHF8/KDM7BMINA53NO66JMJD8JMJD6JMJD4FIHJMJD5/KDM8HSPBAP1JMJD7
Genes (8): CARM1, PRMT1, PRMT2, PRMT3, PRMT5, PRMT6, PRMT7, PRMT8

Column: mmr-19-05-3963.nxml--Subtype
Genes (26): CASR, HSPBAP1, JMJD1C, JMJD4, JMJD6, JMJD7, JMJD8, KDM2A, KDM2B, KDM3A, KDM3B, KDM4A, KDM4B, KDM4C, KDM4D, KDM4E, KDM5A, KDM5B, KDM5C, KDM5D, KDM6A, KDM6B, KDM7A, PHF2, RIOX1, RIOX2
